Source: Rummagene, which extracts columns of genes from supplementary tables. Genes are given as human symbols even where the study used another organism, and not in the table's order.

Genes (354): ACAP1 ACTB AIF1 ALOX5AP ANAPC16 ANKRD11 ANKRD12 ANKRD44 ANP32B APRT ARF1 ARHGDIB ARID5A ARL4C ARL6IP4 ARL6IP5 ARLN ARPC1B ARPC3 ARPC5 ATM ATP5IF1 ATP5MC1 ATP5MC3 ATP5MF ATP5MJ ATP5MK ATP5PD ATP5PF ATP6V0E1 B2M BLOC1S1 BRK1 BST2 BTG2 BZW1 C12orf57 C1orf162 CALM2 CAP1 CAPZA1 CARD16 CCDC12 CCL5 CD2 CD27 CD37 CD3D CD3E CD3G CD44 CD52 CD53 CD63 CD69 CD74 CD79A CD79B CD99 CDC42 CDC42SE2 CEBPB CFL1 CHD1 CHURC1 CIRBP CLEC2D CLIC1 CNOT1 CORO1A COTL1 COX14 COX5A COX6B1 COX6C COX7C CREM CSTB CTSW CUTA DAD1 DBI DDIT4 DDT DDX17 DDX18 DDX46 DDX6 DNAJB6 DRAP1 DUSP2 DYNLL1 DYNLRB1 EDF1 EEF1A1 EEF1G EEF2 EIF1 EIF1B EIF3L EIF4A2 EIF4B EIF5B EML4 ENO1 EPC1 ERP29 EZR FAM133B FAM177A1 FCER1G FIS1 FMNL1 FOS FOXP1 FTH1 FYB1 GAPDH GIMAP4 GIMAP7 GMFG GPSM3 GPX1 GSTK1 GUK1 GZMB H2AZ1 H2AZ2 H3-3B HCLS1 HIF1A HLA-DMA HLA-DPA1 HLA-DPB1 HLA-DQA1 HLA-DQB1 HLA-DRA HLA-DRB1 HLA-DRB5 HLA-F HMGN1 HNRNPA0 HNRNPA1 HNRNPA2B1 HNRNPDL HNRNPH3 HSP90AA1 HSP90AB1 HSPA8 IDS IFI16 IFI44L IFI6 IFITM1 IFITM2 IFITM3 IK IL2RG IL32 IL7R IRF1 IRF2BP2 ISG15 ISG20 JUNB JUND KLF3 KLF6 KLRB1 KMT2E LAMTOR4 LCK LDHA LDHB LEPROTL1 LITAF LRRFIP1 LTB LUC7L3 LY6E LYZ MCL1 MCUB MDM4 MEF2C MGAT4A MICOS10 MPHOSPH8 MRPS21 MS4A1 MT-ATP6 MT-CO1 MT-CO2 MT-CO3 MT-CYB MT-ND1 MT-ND2 MT-ND3 MT-ND4 MT-ND4L MT-ND5 MTPN MYL12A MYL12B MYL6 MYO1F MZT2B NBEAL1 NDUFA1 NDUFA12 NDUFA13 NDUFA3 NDUFB1 NDUFB11 NDUFB2 NDUFB8 NEDD8 NINJ1 NKG7 NMT1 NOP10 NOSIP OAZ1 OCIAD2 OST4 PA2G4 PABPC1 PABPC4 PCBP2 PDCD4 PFN1 PIK3IP1 PKM PLAAT4 PLAC8 PNISR POMP PPIA PPP2R5C PRDX1 PRKCB PRMT2 PRR13 PSAP PSMA4 PSMA7 PSMB3 PSMB8 PSMB9 PSMC5 PSME1 PSME2 PTGES3 PTP4A2 PTPN7 PTPRC PTPRE RAC2 RAN RASGRP2 RBM3 RBM39 RBM8A RBMX RBX1 REL RGCC RGS10 RGS2 RICTOR RIPOR2 RNF213 RNMT RORA RPL17 RPL18 RPL18A RPL22L1 RPL28 RPL3 RPL4 RPL7 RPS26 RSL24D1 RUNX3 S100A8 SARAF SAT1 SDCBP SELENOH SELENOK SELL SERF2 SFPQ SH3BGRL SIVA1 SKP1 SLC2A3 SMDT1 SNRPD2 SNX3 SOD1 SON SP100 SPCS1 SPCS2 SPOCK2 SRGN SRP14 SRSF2 SRSF5 SSBP1 SUMO2 SVIP TBC1D10C TCF7 TCL1A TMA7 TMBIM4 TMED2 TMEM123 TMEM258 TMSB10 TMSB4X TNFAIP3 TNRC6B TPI1 TPT1 TRAF3IP3 TRAPPC1 TRMT112 TSC22D3 TSTD1 TUBA1B TYROBP UBB UBE2D3 UBL5 UCP2 UPF2 UQCR10 VAMP8 VPREB3 VPS28 WTAP XAF1 YBX1 YPEL5 YWHAB ZEB2 ZFP36 ZFP36L1 ZFP36L2 ZNF331
Column: 41467_2026_69979_MOESM7_ESM.xlsx-DEG_in_Monocytes_cDC_or_PBMC-Integration_1_AGS5_vs_CTRL

Genes (334): ACAP1 ACTB AGO2 ALOX5AP ANAPC16 ANKRD11 ANKRD12 ANKRD44 ANXA6 ARHGDIB ARID4B ARID5A ARID5B ARL6IP5 ARLN ARPC1B ARPC3 ARPC5 ARPC5L ATF4 ATF7IP2 ATM ATP5F1E ATP5IF1 ATP5MC2 ATP5MC3 ATP5MF ATP5MG ATP5MK ATP5PF ATP6V0E1 ATP6V1G1 B2M BANK1 BCL11A BLOC1S1 BRK1 BST2 BTG1 BTG2 BZW1 C1orf162 C9orf78 CALHM6 CALM2 CAP1 CAPZA1 CCR7 CD22 CD37 CD44 CD48 CD52 CD53 CD69 CD79A CD79B CD82 CD83 CDC42 CDC42SE1 CDC42SE2 CFL1 CHURC1 CIRBP CLEC2D CLIC1 CORO1A COX4I1 COX5A COX6A1 COX6B1 COX7C CREBRF CXCR4 CYB561A3 CYLD DBI DDT DDX17 DDX18 DDX21 DDX5 DRAP1 DUSP1 EEF1A1 EEF1B2 EEF2 EIF1 EIF3L EIF4A2 EIF5 EZR FAM107B FAM133B FCMR FKBP1A FMNL1 FNBP1 FTH1 FXYD5 GABPB1 GGNBP2 GMFG GNLY GPSM3 GSTP1 GUK1 H3-3B HCLS1 HERPUD1 HLA-C HLA-DMA HLA-DMB HLA-DPA1 HLA-DPB1 HLA-DQA1 HLA-DQA2 HLA-DQB1 HLA-DRA HLA-DRB1 HLA-DRB5 HLA-E HNRNPA0 HNRNPA1 HNRNPA2B1 HNRNPDL HSPA8 HVCN1 IDS IFI16 IFI44L IFITM1 IFITM2 IFNGR2 IL2RG ILF3 INPP5D IRF2BP2 IRF9 ISG15 ISG20 ITM2B JMJD1C JUN JUND KDM6B KLF2 KLF6 KRAS LAMTOR4 LAPTM5 LEPROTL1 LGALS1 LRRFIP1 LTB LY6E LY86 LYZ MARCHF1 MBNL1 MDM4 MEF2C MKNK2 MORF4L1 MRPS21 MS4A1 MT-ATP6 MT-CO2 MT-CO3 MT-CYB MT-ND1 MT-ND2 MT-ND3 MT-ND4 MT-ND4L MT-ND5 MTPN MYC MYL12A MYL6 MZT2B NDUFA1 NDUFA13 NDUFA2 NDUFA3 NDUFB1 NDUFB2 NDUFB8 NEDD8 NEIL1 NFKB2 NFKBID NIBAN3 NKG7 NOP10 NOP53 OAZ1 ODC1 OST4 PA2G4 PABPC1 PABPC4 PARP1 PDCD4 PDLIM1 PFN1 PIK3IP1 PLAC8 PLEKHA2 PLPP5 PNISR POLR2J3 POU2F2 PPDPF PPIA PPM1K PRDX1 PRKCB PRR13 PRRC2C PSMA7 PSMB3 PSMB8 PSMB9 PSME1 PSME2 PTPN6 PTPRC RAC2 RALGPS2 RASGRP2 RBM3 RBM39 RBM8A RBMX REL RGS2 RHOG RIPOR2 RNF213 RPL18 RPL18A RPL21 RPL22L1 RPL28 RPL3 RPL36AL RPL4 RPL7 RPL8 RPL9 RPLP2 RPS2 RPS26 RPS27A RPS28 RPS3 RSL24D1 RWDD1 S100A9 SARAF SEC61B SEC62 SELENOH SELENOK SELENOT SELL SERF2 SFPQ SH3BGRL SIVA1 SKP1 SLC25A6 SMAP2 SMDT1 SMIM14 SNRPD2 SNX2 SNX3 SP100 SP110 SPCS2 SRGN SRSF10 SRSF2 SRSF5 STK17A STX7 SUB1 SUMO2 SVIP SWAP70 SYNGR2 SYPL1 TBCA TCF25 TCF4 TCL1A TCOF1 TMBIM4 TMED2 TMEM123 TMEM258 TMSB10 TMSB4X TNRC6B TOMM7 TPI1 TPT1 TRAF3IP3 TRAPPC1 TRMT112 TSTD1 TUBA1A TUBA1B UBB UBE2D3 UBL5 UCP2 UQCR10 USP16 VAMP8 VIM VPREB3 WTAP XAF1 YBX1 YPEL5 YWHAB ZCCHC7 ZFP36L2 ZNF331 ZNF791
Column: 41467_2026_69979_MOESM7_ESM.xlsx-DEG_in_other_cell_types-Integration_1_AGS5_vs_CTRL

Genes (322): ABRACL ACAP1 ACTB ACTG1 ADD3 AIF1 ANAPC16 ANKRD12 ANKRD44 ANP32B ANXA11 APRT ARHGDIB ARID5A ARL4C ARL6IP4 ARL6IP5 ARLN ARPC1B ARPC2 ARPC3 ARPC5 ATF7IP2 ATM ATP5F1E ATP5IF1 ATP5MC2 ATP5MF ATP5MK ATP5PF ATP6V0E1 B2M BIN2 BRK1 BTG1 BTG2 C12orf57 C19orf53 C1orf162 CALM3 CAP1 CCDC12 CCL5 CD2 CD27 CD37 CD3D CD3E CD3G CD44 CD52 CD53 CD99 CDC42 CDC42SE2 CFL1 CHD1 CHURC1 CIRBP CLEC2D CNN2 CNOT1 CORO1A COX14 COX4I1 COX6B1 COX6C COX7C CREM CSTB CUTA CXCR4 DAD1 DBI DDIT4 DDT DDX17 DDX18 DDX46 DNAJB6 DRAP1 DYNLT1 EDF1 EEF1A1 EEF1B2 EEF1G EEF2 EIF1 EIF1B EIF3L EIF4A2 EIF5B EML4 ENO1 ERP29 EZR FAM133B FAM177A1 FHIT FOS FTH1 FYB1 GIMAP1 GIMAP4 GIMAP7 GMFG GNLY GPSM3 GSTK1 GUK1 H2AZ1 H3-3B HCLS1 HCST HLA-C HMGN1 HNRNPA2B1 HNRNPDL HNRNPH3 HSP90AA1 HSP90AB1 HSPA8 HSPE1 IDS IFI44L IFI6 IFITM1 IFITM2 IK IKZF1 IL2RG IL32 IL7R IRF1 ISG15 ISG20 ITGB1 ITM2A ITM2B JUNB JUND KLF3 KLRB1 KMT2E LAMTOR4 LAT LCK LDHB LEF1 LEPROTL1 LGALS1 LSP1 LTB LUC7L3 LY6E LYZ MAL MCUB MGAT4A MICOS10 MPHOSPH8 MRPS21 MT-ATP6 MT-CO1 MT-CO2 MT-CO3 MT-CYB MT-ND1 MT-ND2 MT-ND3 MT-ND4 MT-ND4L MYL12A MYL6 MZT2A MZT2B N4BP2L2 NBEAL1 NDUFA1 NDUFA12 NDUFA13 NDUFA3 NDUFB1 NDUFB11 NDUFB2 NDUFB8 NEDD8 NFKBIA NINJ1 NKG7 NMT1 NOP10 NOSIP NSD3 NUCB2 NUCLEOLIN OAZ1 OCIAD2 OST4 PA2G4 PABPC1 PABPC4 PARK7 PCBP1 PCBP2 PDCD4 PFN1 PIK3IP1 PKM PLAAT4 PLAC8 PNISR POLR2L POMP PPIA PRDX2 PRELID1 PRR13 PSIP1 PSMA7 PSMB8 PSMB9 PSMC5 PSME1 PSME2 PTGES3 PTMA PTPN7 PTPRC RAC2 RAN RBM23 RBM3 RBMX RCAN3 REL RGCC RGS10 RICTOR RIPOR2 RNF125 RNF213 RNMT RORA RPL17 RPL18 RPL18A RPL21 RPL23A RPL28 RPL3 RPL34 RPL36AL RPL37 RPL39 RPL4 RPL7 RPL9 RPS26 RPS27L RPS8 S100A4 S100A9 SAT1 SBDS SELENOH SELENOK SELL SERF2 SFPQ SIRAL2 SKP1 SLC2A3 SMDT1 SNRPD2 SNRPN SOD1 SON SP100 SPCS1 SPOCK2 SRGN SRP14 SRP9 SRSF5 SSBP1 SVIP TBC1D10C TCF7 TMA7 TMBIM6 TMEM258 TMSB10 TMSB4X TNFAIP3 TNRC6B TPI1 TPT1 TRAF3IP3 TRAPPC1 TRMT112 TSC22D3 TUBA1B UBB UBE2B UBE2D3 UBL5 UCP2 UPF2 UQCR10 UQCR11 VAMP8 VPS28 WDR83OS WTAP YPEL5 YWHAB ZFP36 ZFP36L1 ZFP36L2 ZNF331 ZRANB2
Column: 41467_2026_69979_MOESM7_ESM.xlsx-DEG_in_other_cell_types-Unnamed_7

Genes (417): ACTB ACTG1 ALOX5AP ANAPC16 ANKRD44 ANP32B ANXA1 ANXA11 ANXA2 ANXA6 AP2M1 APOBEC3G AREG ARHGDIA ARHGDIB ARID5A ARL6IP4 ARL6IP5 ARLN ARPC1B ARPC3 ARPC4 ARPC5 ATM ATP5F1E ATP5IF1 ATP5MC2 ATP5MC3 ATP5MF ATP5MJ ATP5MK ATP5PD ATP5PF ATP6V0E1 B2M BCAP31 BIN2 BLOC1S1 BRK1 BST2 BTG1 BTN3A2 BZW1 C12orf57 C1orf162 CALM1 CALM2 CALR CAP1 CAPZA1 CAPZB CARD16 CAST CCDC12 CCL4 CCND3 CD2 CD247 CD300A CD37 CD3D CD3G CD44 CD47 CD52 CD53 CD63 CD7 CD74 CDC42 CDC42SE1 CDC42SE2 CEMIP2 CFL1 CHD1 CHURC1 CIRBP CKLF CLIC1 CNOT1 COMMD6 CORO1A COX6A1 COX6B1 COX6C COX7C CREM CSNK1D CST7 CSTB CTSC CUTA CX3CR1 CXCR4 CYRIB DAD1 DBI DDX17 DDX18 DDX46 DEK DNAJB6 DRAP1 DYNLL1 DYNLRB1 EDF1 EEF1A1 EEF1B2 EEF1D EEF1G EEF2 EIF1 EIF3F EIF3G EIF3I EIF3L EIF4A2 EIF5A EML4 ENO1 EPC1 ERP29 FAM133B FAM177A1 FCER1G FCGR3A FIS1 FOSL2 FOXP1 FTH1 FYB1 GIMAP4 GIMAP7 GMFG GNLY GPSM3 GSTK1 GSTP1 GUK1 GZMA GZMB GZMH H2AZ1 H2AZ2 H3-3B HCLS1 HCST HLA-A HLA-C HLA-DPA1 HLA-DPB1 HLA-DRA HLA-F HNRNPA0 HNRNPA1 HNRNPA2B1 HNRNPF HNRNPH3 HNRNPK HOPX HSP90AA1 HSP90AB1 HSPA8 ID2 IDI1 IDS IFI16 IFI44L IFI6 IFITM1 IFITM2 IFITM3 IL2RB IL2RG IL32 IRF1 IRF9 ISG15 ISG20 ITM2B JUND KLF3 KLRD1 KLRF1 KMT2E LAIR2 LAMTOR4 LAT LCK LCP1 LDHA LDHB LEPROTL1 LGALS1 LNPEP LSP1 LTB LY6E MBP MGAT4A MICOS10 MPHOSPH8 MRPS21 MSN MT-ATP6 MT-CO2 MT-CO3 MT-CYB MT-ND1 MT-ND2 MT-ND3 MT-ND4 MT-ND4L MTPN MYL12A MYL12B MYL6 MYO1F MZT2B NBEAL1 NDUFA1 NDUFA11 NDUFA12 NDUFA13 NDUFA2 NDUFA3 NDUFB1 NDUFB11 NDUFB2 NDUFB4 NDUFB8 NDUFB9 NDUFC2 NDUFS6 NDUFS8 NEDD8 NHERF1 NKG7 NOP10 NOP53 NOSIP NR4A2 OAZ1 OCIAD2 OST4 PA2G4 PABPC1 PABPC4 PARK7 PCBP1 PCBP2 PDCD4 PFN1 PIK3IP1 PIK3R1 PLAAT4 PLAC8 PLEK PLEKHA2 POLR2G POLR2J3 POLR2L POMP PPIA PPIB PPP1R18 PPP2R5C PRDX5 PRELID1 PRF1 PRKX PRMT2 PRR13 PSMA4 PSMB3 PSMB8 PSMB9 PSMC5 PSME1 PSME2 PTGDS PTPRC PTPRE PYHIN1 RAB5IF RAC2 RAN RAP1B RBM23 RBM3 RBM39 RBM8A RBMX RBX1 REL RHOA RHOC RHOG RIPOR2 RNF125 RNF213 RNMT RPL10 RPL13A RPL17 RPL18 RPL18A RPL21 RPL23A RPL28 RPL3 RPL34 RPL37 RPL39 RPL4 RPL5 RPL6 RPL7 RPL8 RPL9 RPLP0 RPLP2 RPS14 RPS19 RPS2 RPS20 RPS26 RPS27 RPS27A RPS28 RPS29 RPS3 RPS3A RPS4X RPS6 RPS7 RSL24D1 RSRC2 RUNX3 RWDD1 S100A10 S100A11 S100A4 SARAF SAT1 SCAF11 SELENOH SELENOK SELL SERF2 SFPQ SH3BGRL SH3BGRL3 SKP1 SLC25A6 SLFN5 SMDT1 SNRPG SOD1 SON SP100 SPCS2 SPN SPOCK2 SRP14 SRSF2 SRSF7 SSBP1 STAT4 STK17B SUMO2 SUPT4H1 SYAP1 SYTL3 TAGLN2 TAX1BP1 TBC1D10C TBCA TCF25 TMA7 TMBIM4 TMBIM6 TMEM258 TMSB10 TMSB4X TNFAIP3 TNRC6B TPI1 TPT1 TRAF3IP3 TRAPPC1 TRMT112 TSC22D3 TUBA1B TUBA4A TUBB TXNIP TYROBP UBB UBL5 UCP2 UPF2 UPP1 UQCR10 UQCR11 UQCRQ VAMP8 VPS28 WTAP XAF1 XCL2 YBX1 YPEL5 YWHAB ZFP36 ZFP36L2 ZNF331
Column: 41467_2026_69979_MOESM7_ESM.xlsx-DEG_in_other_cell_types-Unnamed_21

Paper: PMC13066545
